Paper: PMC5708701
Gene lists read by software from the paper's tables and supplementary files (Rummagene). Names were converted to human gene symbols, whatever the organism studied; row order is not kept.

Column: pone.0188978.s001.doc-0-Gene
Caption: We designed a first panel comprising 83 genes (**S1 Table**)  Genes in the first panel of epilepsy.(DOC)  Click here for additional data file
Genes (42): CDKL5, CACNA1E, CLN8, CHRNA4, GRIN2B, CHRNA2, CSTB, EPM2A, GABRG2, FOXP1, DCX, KCNMA1, CLN5, GBA1, ATP1A2, CHRNB2, CACNB4, CACNA1A, GABRA1, KCNA1, HEXB, ADGRV1, CTSD, COL4A1, CACNA1B, BRD2, GRIN2A, FOXG1, GABRB3, CACNA1H, ARHGEF9, GLB1, GABRD, ADGRG1, CLCN2, ARX, CLN3, CLN6, KCNJ10, HEXA, ALDH7A1, EFHC1

Column: pone.0188978.s001.doc-0-Gene_1
Caption: We designed a first panel comprising 83 genes (**S1 Table**)  Genes in the first panel of epilepsy.(DOC)  Click here for additional data file
Genes (41): SLC25A22, KCTD7, MAPK10, PRRT2, NEU1, SLC2A1, SCN1B, PRICKLE2, NTNG1, PCDH19, STXBP1, SCN1A, SMS, MBD5, KCNQ2, SCN9A, TPP1, POLG, PNKP, KCNQ3, SCN8A, PLCB1, SCN2A, SYN1, TSC1, ME2, PRICKLE1, PNPO, PPT1, SCN2B, SPTAN1, MAGI2, SCN5A, LGI1, SCARB2, NHLRC1, PPP1R3C, SRPX2, MECP2, TSC2, MFSD8
